Paper: PMC6920214
Gene lists read by software from the paper's tables and supplementary files (Rummagene). Names were converted to human gene symbols, whatever the organism studied; row order is not kept.

Column: fpsyt-10-00906.nxml--Unnamed_0
Caption: altered mRNA expression in schizophrenic patients in the all three brain regions studied ( **Table 1**)  Genome wide m-RNA expression (statistical significance set at p ≤ 0.01) in three brain regions of schizophrenic patients and healthy controls (data represented as mean)Gene symbol(n = 15)MSANTD3CXADRZNF385BSAFB2FBXO9 1559094_atFBXO9 1559096_x_atMCL1PITPNAPSMC3IFITM2ICMTUQCRC1ASNA1TIAL1GTF2H1ANPEPSOX9CHSY1BCL6PDCD6ERCC1MYO5AKCNK1GNAO1HAPLN1PPM1EKAT5.MAPK9SPAG7ANAPC5ATP5DUBE4BSCRN3SMIM7PDK4RBM18SAMD5CADPSLOC100506538///NDUFAF6LOC100507534
Genes (35): ICMT, PDK4, PSMC3, IFITM2, ANAPC5, CXADR, CADPS, MYO5A, UBE4B, UQCRC1, RBM18, ERCC1, MSANTD3, BCL6, GNAO1, SAMD5, SMIM7, MCL1, KCNK1, TIAL1, GTF2H1, SOX9, GET3, PITPNA, PDCD6, ATP5F1D, SCRN3, ZNF385B, SAFB2, ANPEP, MAPK9, SPAG7, CHSY1, PPM1E, HAPLN1
